Paper: PMC6389995
Source: Rummagene, which extracts columns of genes from supplementary tables. Genes are given as human symbols even where the study used another organism, and not in the table's order.

Column: 12276_2019_211_MOESM1_ESM.docx-1-Gene_Name
Caption: Maternity and Infant Hospital. The clinical characteristics of the subjects are summarized in Table **S1**  Supplemental Materials
Genes (13): ACTB, COL1A1, COL3A1, COL4A1, GAPDH, LOX, LOXL1, LOXL2, LOXL3, LOXL4, TGFB1, TGFB2, TGFB3
